Source: Rummagene, which extracts columns of genes from supplementary tables. Genes are given as human symbols even where the study used another organism, and not in the table's order.

Genes (2337): PLPP3, GPR176, ARL9, TYSND1, PIR, ACR, H1-10, TXNL4B, CSGALNACT2, SLC25A10, ARSJ, RYBP, LRRN4, ZNF324B, MAB21L4, ATP6V0B, COL5A3, VWA3B, NUTM2G, OLFML2A, C2CD4D, CARNS1, SPINK5, SERPINI1, ID1, MYLK2, ENTREP3, CD68, COXFA4L2, ADSS1, CPA4, CEACAM1, TST, HTRA1, APOA1, CLDN20, MYO1F, MAGEB17, TFR2, PARVA, CDH22, TEX14, ATP4A, PRPF40B, TEKT4, ADAMTS13, GALT, CPT1C, CKM, POU2AF1, CCK, PKNOX2, SLC22A4, IFFO2, FOXD4L1, CYP19A1, DUSP14, JAK2, COX6B2, ZNF134, RAB3IL1, SNAP25, SAA1, SLC29A2, KIDINS220, ASIC3, HTR6, GLB1L, LHFPL6, SLC33A2, SAMD4A, ZNF426, ACTN2, SPAG1, SERPINA5, SMIM45, RLN2, SLC25A1, MST1R, NSMCE1, COX17, PIP5KL1, BTC, COXFA4L3, SLC28A2, ABCB1, AOC3, RND3, S100A10, SCML2, NUP210, SIX2, ZNF500, ACADS, DNAI3, FAM86B1, NFKBIZ, CLEC18B, TRAPPC6A, DENND1B, ABHD11, IRS2, ENDOU, MRM1, PARS2, EPC1, LRTM3, RUFY4, SNAI1, TNS2, TMEM238, S100PBP, NCR3LG1, GREB1L, FTCD, NEIL2, TTC39B, IL31, SPTBN2, LINC02798, LIPG, PPP1R1C, ST6GAL1, ZNF654, PELI3, FLT3, EGR2, MSH4, OTOGL, MORN2, H2AC12, EIF3L, STEAP4, PLCB3, HEXIM2, C9orf153, BEX4, ANO2, GPR15LG, CFAP141, C3orf18, PRF1, CABP7, PARD6A, KLHDC7B, ANKRD18A, RAC3, ANKRD13A, ZNF467, PTH1R, THAP1, SUSD3, IL13, LPAR1, AZU1, H4C3, TARM1, SCRN2, ZNF274, FAH, ANGPTL7, RPGRIP1, BLK, PROZ, LDLRAD1, CD1D, H4C5, CDCA7L, DENND2C, HOOK2, NUDT17, CNGA3, IRGC, PLEKHH3, CCDC63, CARD11, BCAR3, FANCF, SLC2A4, SMIM24, CEP135, EPB41L1, OLFM2, TRPV6, ZNF439, NRIP2, GNRH2, MAFB, WWC1, SNX32, LCN2, HIGD1B, TMEM52, FOXP3, MAPK10, TRIP11, STARD13, TG, TJP3, SLC66A3, ACOX2, FAM180A, BGLAP, NPPC, CD22, SLC24A4, FXYD2, CDC25B, LSMEM1, PEA15, SMPD1, SPTSSB, DNAH2, GAD2, ITGB7, FAT4, CCDC62, HSPB8, NID2, C8orf82, SBSN, RIMKLA, EMP1, SLC9A1, CIBAR2, CYB5D1, CLDN6, UCP2, PIK3IP1, IDUA, DPP4, PDE6G, DKKL1, SGK1, EDAR, ARL2, PZP, KIF12, PPP1R36, ATXN1, TBR1, NR4A1, ZNF852, MYSM1, PTGES3L-AARSD1, PNPO, ANKRD16, KLK13, PYGM, NRXN3, TRIM46, IGSF9, ITGAX, STAT5A, EBF4, DOCK8, IFI44, SLC60A1, ENHO, NCF2, DLK1, IQCF1, ZBTB42, KPNA7, CCNL1, KCNN3, CALCRL, ALDH3A1, FANK1, LATS2, BMP4, HDAC9, CYGB, ELAPOR1, PGGHG, SLC49A3, HEXD, SUMF1, PLA2G4C, RORA, CA8, CCN1, ACACB, ZC3H11D, EIF4EBP3, LRRCC1, RORC, NOS1AP, CFAP61, FOXL1, DMD, TRIM65, RIT1, H2AC6, GH1, RAB26, THNSL1, ZSCAN5C, NUDT8, GRIP2, POPDC3, PALM3, TRPM8, ZNF595, FGF19, DUSP9, RERGL, IL1RAP, ATRNL1, FOXD2, GADD45A, PNMA2, PLSCR3, ODAPH, SERTAD4, CD70, KLRD1, ARHGAP42, FOXD4, CRYGB, NOTCH4, RELB, EMC7, NOS3, RAB3A, EIF4EBP1, EPN3, REELD1, TRPT1, KCNS1, B9D1, KCNG1, KCNN4, CLDN3, RIN3, ATF7-NPFF, CYS1, TMEM163, RP1L1, TRIM52, ACVRL1, ATOSA, ANKRD13C, KCNIP2, P2RX2, PRR7, ITSN2, CTSK, UPP1, ST6GALNAC2, SHLD3, EDN1, TRIM22, CKAP4, COQ8B, SLC16A6, CSF2RA, ENAM, FCMR, GSTT2B, SPP1, CAPG, ARRDC1, AQP11, KLK8, RETREG2, ZNF491, AKAP6, USHBP1, GRIA3, MAMSTR, HCLS1, CPA5, PLCD1, C3orf52, ASAP3, SYN2, NMRK2, TAFA2, CELSR3, GPR20, TMCO1, SMTNL1, RNF135, SKA2, ELMO3, HUS1B, QPRT, CDNF, FBN2, KLHL11, C2orf92, KRTAP3-1, ITGB8, CERS1, ZNF792, ADHFE1, CELF5, TRPV4, GABRD, VSIG10L, FAM86B2, C1QTNF8, TMCO6, ERG, B3GALT1, ZMYND12, CCL20, WWC3, ASMT, CLUL1, NPIPB5, SRF, KCNJ4, LAMC3, WFDC5, ACTN3, CLK1, IL20RA, NLRP14, SLC25A6, DPEP2NB, LZTS2, LRRC4B, UNC93B1, ZNF414, SV2A, IGFLR1, NBPF1, IRAK2, PYCR3, GNG4, RAB33B, ZNF793, IFRD1, FAM13B, GCNT4, BRD2, LIN52, KRTAP19-8, MAK, ABCC2, ADGRD1, C1QTNF2, ZNF382, GPRIN2, DPPA2, TTC39C, ZNF26, HYAL2, CLK4, ANKRD35, IGSF1, ACSM1, SLC2A4RG, NYAP1, ADCK5, WDR54, CEP44, CPEB4, EVA1A, HGH1, SPDYA, KRT78, ST6GALNAC4, MOSPD3, CDHR5, C19orf84, ZNF699, ARMC12, HAGHL, CYP2C9, H4C4, LFNG, GPR153, GDPGP1, ALDH6A1, KNDC1, LRRC73, F8A1, PACSIN3, VILL, CCBE1, PAPPA2, DMRT1, BMP2, DBP, DNAJB13, ADAMTSL4, ADAT3, DRP2, LCTL, DNAH6, P4HA3, FUT7, TMEM37, ZNF335, GADD45B, SLC44A4, SH2D6, IRX3, ACTA1, MYLIP, TEX19, SERPINA1, C5orf47, NUDT22, CARMIL3, DEPP1, KRT80, ZNF230, LAMB3, TSBP1, CYP4F22, FLOT2, ZNF502, GLIS3, DLG2, CFHR1, H2BC12, CAVIN3, PPP4R4, SEMA4G, SLC13A3, TSKS, GYS2, TGFB2, PCDHA11, TMEM119, EHD1, GPRC5D, CEBPA, C19orf73, DSC3, SERPINC1, ACAD9, RBM24, CHST12, ANXA8L1, FOLR1, RHOBTB1, MGARP, KRTAP2-3, NELFE, SLC28A3, SEMA5B, PRDM2, PYDC1, ADTRP, NEK10, RAB33A, RMDN3, H4C2, TMPRSS12, HAL, MGMT, C2orf78, MROH7, ZNF432, VSIR, MSTN, DEPTOR, MMP28, EHHADH, S100P, BDKRB1, CXCL2, MGAM, ATRAID, TMEM232, LRRC61, RIN1, GCHFR, C2, F2, MB, GJC2, SHMT2, HSD17B8, GGT5, DALRD3, TSPAN11, FBXL8, KLHL15, PMEPA1, KRT86, PPM1K, GPBAR1, CENPE, MAPK8, NOTCH3, GPR156, PRKAG3, LHX9, TENT5B, SYT5, FAM47E, CD164L2, RSPH14, BCL2L10, S100A4, ENPP2, IL12RB2, SMAD6, FGF17, KANK3, NF1, VASH2, KLK7, NDST3, CATSPERD, CILP, KCTD16, AKR1B10, LYVE1, ARL13B, CILP2, RNF19A, SHD, MRGPRF, QKI, RTN2, EHBP1L1, FXYD4, SLC2A6, SYNE4, PALS1, KLF5, HS3ST6, ABL2, CIMAP3, S100A14, SAA2, VHLL, CLIC3, EVL, CHCHD5, SCML1, EMID1, CENPK, NPY1R, BCL2A1, COLGALT2, GPATCH11, GABRR2, PATL2, NME5, RYR2, BDKRB2, PKD2L2, RSRC2, KRT40, PPP1R14C, SPOCK1, TTLL1, FBXL13, SARS2, NLRP6, CHST1, PITPNM1, SPON1, TNF, ZSCAN12, TMEM125, GLMP, UTS2B, TRO, NECAB3, MPST, MEI1, LEFTY1, KIAA0040, LENG9, MYBPH, KBTBD8, RASD1, GCM1, SEMA3G, CACNA2D4, EFNB3, MROH2A, CPO, PKD1L1, PAH, NUDT3, RSRP1, CGREF1, SPTBN5, GCSH, SETMAR, ZSWIM6, HHAT, PTHLH, SLC46A3, BCL11B, CLCF1, CTSH, TKFC, TAS2R4, PDE4D, TRIAP1, AJUBA, FCGR1A, MYOZ2, HYAL1, TCTN1, MRC1, FFAR3, CHRNA10, FBXO15, NKX2-8, GVQW3, C11orf71, ALOXE3, EHMT2, EEF2KMT, UBE2L6, PSAT1, RGS6, SCARF2, NT5M, FAM151A, PRKD1, ZNF461, HAMP, TMPRSS13, DBN1, PFKL, COL28A1, HINT2, BTBD17, KRT4, STXBP6, TEX29, LY6G6C, CFLAR, SHISA7, LCNL1, SLC25A15, DUSP1, LY6K, FAM194C, PCDHB14, ARMCX4, TNFRSF8, DCP1B, FOXO6, EYA4, IL24, TMEM92, CDH4, MEIS1, NCKAP1L, FAT2, DNLZ, FOS, ZNF404, SLC22A16, SEMA6B, VASH1, TAF7L, OSGIN1, SCNN1A, ACBD4, PLEKHB1, AKNAD1, IFITM1, PLA2G7, BEST1, CRYM, TMPPE, SLC16A4, TNFSF18, TAF7, SLC3A1, FAAP100, TIGD5, GZMM, VWA5B1, FNDC7, KHDC4, AHNAK2, LHX5, NPPB, SFXN2, CSRNP1, TTLL9, ARID3B, LILRB5, ARSD, RSPO4, NMRAL1, SARDH, MAP3K7CL, TARBP1, KLRG1, ALOX12B, ERFL, FRMPD3, MEGF8, SCNN1D, NOX5, VSIG2, C4A, ZBED8, C14orf93, ADAMTS14, EGR3, AARS1, C10orf62, TRIM29, CDH2, GPRC5B, SMIM1, CYP39A1, PWP2, KSR2, AGMAT, CLIC5, BRD3OS, TMEM178A, TMPRSS4, ZNF570, ACER3, RRAD, RIOK3, MFSD2A, ZBTB43, CRB2, NBPF10, SLC43A2, TLR5, CDHR1, MAP1LC3B, ORAI3, MAP2K3, ROBO3, SAMD3, MMP11, ARMH1, GAST, LYRM9, C13orf42, PVR, VSNL1, NAV3, PTP4A3, NANOS1, CD200, C2orf72, MGAT4C, LRRC3, ENO4, CHD2, SEMA3E, EPS8L3, NTS, SMTNL2, CSF1R, DLL3, ANKRD34A, SEPTIN5, PDLIM2, ASB16, CSH2, SCD, GBP4, PADI3, SLC6A12, VPS51, SPX, CDC42EP5, SEMA7A, IL21R, ZNF34, MUC16, DAW1, BCAS1, TPBGL, AQP8, LRRC74B, GPR87, ITGA2B, TENM4, BTBD10, GRID2IP, FGF8, THAP8, TGIF2-RAB5IF, CELF2, PCF11, IL17C, SMIM23, IMMP1L, RCBTB2, TTC24, RWDD2A, SYT10, C16orf90, TAS2R5, APOBR, CD300C, SSC4D, GLIS1, RANGRF, TERF2IP, EPHX2, CABYR, FBN1, MINAR1, POLD4, CCDC81, RNASEH2A, RASD2, GFY, RAD51D, PPM1N, POMK, SYNGR4, NRSN2, TBXAS1, SLC17A8, STC1, TIPE1, ETS1, RSPH1, REEP6, ANPEP, TYW1B, ZNF524, AK5, TSNAXIP1, SH3TC1, PEX11G, HSPB9, TOP1MT, DNAJC4, PCSK4, ZBTB12, CHRNB1, DRC1, SLCO1B3, SEC61A2, KIAA0513, LRRIQ4, SH3BGR, HLA-DPA1, CACNA1A, FGF11, BEND6, CHGA, BPHL, MKX, GAMT, GADD45G, SLC45A1, AIF1, EPSTI1, SLC4A4, RCN3, LIAT1, OR51I1, LDHD, JOSD2, DLL4, MYH7, CYBC1, PAOX, AK7, TSR3, OVGP1, PDE7B, ACKR4, HSD17B6, NTNG1, KREMEN2, THEM6, UNC5A, DMAC2L, KRT10, MYO18B, LGI3, MGAT2, IQANK1, ACSM3, KLK11, NICN1, CCDC106, TMEM129, PROM2, SLC7A2, RGPD8, ZEB1, FRAT2, EMX1, ASB9, RNF151, IZUMO1, ZMAT1, OR51B4, C1orf162, PDE10A, ANKMY1, YBX2, POU2F2, PYCR1, PCSK1N, HSPA1L, AGBL5, PLIN1, ZC3H12C, SPMIP1, IFT70A, EEF2K, LARGE2, C1RL, DMGDH, OR2B6, LYPD6, CPEB3, WNT3A, FRMD6, FGGY, PLGLB1, PEX16, NOXRED1, FST, MAML2, ZNF430, KCNT1, TRMT13, ENTPD8, CCDC24, CP, GLI1, RAB37, ATAD3C, ATP12A, CSMD3, CDH16, PHGDH, FHOD3, GLA, CGB8, CITED4, KRT83, ORM1, SCN3B, GBP6, HAVCR2, ISLR2, DNAJC18, KCNQ2, G6PD, CCDC17, CD14, SH2D2A, ZFP2, CPEB2, KIFC3, TPM1, LAIR1, CBLN3, KASH5, HBEGF, OR10P1, PDPK1, SP7, PPP1R27, ARL10, ZNF48, APOL1, CDK18, NR1I3, ACAP1, WNT16, PRKG1, OCEL1, HHATL, ALDOC, ARR3, USP27X, SLA, BORCS5, TNFAIP3, MYOM1, KLK1, MPI, KCNJ5, EMILIN3, SULT1A1, PLEKHS1, SLC26A8, AZGP1, NHS, AK9, CEP68, TM7SF2, TEKT2, GALNT12, PBX1, ABHD10, FBXL4, RGS4, RINL, JAZF1, GARIN1A, FNDC5, RBMS2, ZNF747, SERPINB7, TMEM150C, THAP7, SLCO1B1, ZNF490, DDIT4, PIPOX, CAPN8, SPOCK3, ALOX5, WDR47, RRH, FERMT2, CCDC191, SPI1, DRC12, TMEM250, PIWIL4, DAAM2, SPDEF, YDJC, MLST8, SLC67A1, PPARG, SLC41A2, NINJ2, CDK6, GAL3ST3, ARK2N, SRRM5, FBLL1, RASL10B, SCARF1, BCL6, HOXB8, CACNA1C, GNG3, DDR2, ZNF81, LRRC75B, CEP43, CA11, ZNF804A, GNAT3, MACROD1, HOMEZ, MYH6, AKAP12, VWA5A, RAB3D, ABCA2, SAMD11, TBL3, FXYD1, ZNF20, IQUB, FOLR3, CDK5, UCN2, LOX, SARNP, JADE2, SYP, LILRA6, CHRM2, ITGA1, SLC60A2, SRGAP3, SLC5A5, SHC3, DQX1, LATS1, ZBTB32, LCAT, CPS1, CCDC126, FUOM, PTGS2, TMEM132B, TAFA3, MOK, TRPV3, SGMS2, ZXDA, LIG1, RPUSD1, SLC35G2, FOSL2, RAB30, FAM209B, MAPK12, COL12A1, SERPING1, GEM, GPSM3, FAM131C, HYCC2, VXN, PCYT2, KCNK3, ZNF548, IFIT1, CYB5B, CLMB, PEX10, ADAM32, NKD1, KIF3C, MT1HL1, GSTA4, KISS1R, CYP24A1, MAP4K1, SHF, TSPAN7, PTPN21, TLX3, CXCL17, ASS1, RNF157, RHOU, BARX2, SMAD7, AP1S2, FGD3, CABCOCO1, GPANK1, ANGPT4, ADRA2A, ITGB2, GOLGA8A, GPRASP1, ATCAY, DMTN, MB21D2, CYP2E1, ROGDI, ABCA9, ATG4A, EGF, SLC39A5, ENTPD3, KRT23, SERPINB8, CCDC71, EGR1, CDKN2C, OVOL3, SRD5A3, ZNF211, LGI4, SBDS, ABRAXAS1, TCF21, DRC11L, RAB44, ARHGAP5, SLC2A11, RND1, LRRC45, CES2, SPNS3, AHI1, VWF, MSTO1, ITGB4, ZNF575, TNS4, GALK1, SPOCD1, UCP3, SLC37A4, ADGRB1, KLB, BCL2L15, TAGLN, ZCCHC10, OCLN, WNT9B, FCHO1, EFNA5, LEAP2, SMIM10L2B, SNCG, ZNF497, FGF1, BST2, ERVH48-1, GALNT5, LONRF3, ENTPD2, NCEH1, LPIN1, DEPDC4, PODNL1, TDG, MGLL, PEX6, SERPINE3, FNDC10, SHANK1, C2CD4C, TFPI, TMSB15B, FES, DNPH1, LRRC32, SPMIP5, BAAT, KIF25, TNFRSF10D, CYP17A1, CIART, SPSB2, CA4, GNG13, PDCD4, FAM209A, SERPINF2, CALB2, SYT17, CD19, CPLX1, DISC1, KCNQ1, PTPRN, S1PR5, HPS6, UBL3, CCDC110, COL5A1, SLC8A1, NHLH1, TIMELESS, TREH, PAG1, PIP5K1A, HDDC3, B3GALT5, P2RX6, TSC22D2, ART1, MPND, NPIPB6, ASB14, RPL3, SH3PXD2A, RNF24, CCN2, RIMBP3, DDT, ZNF853, ISL1, NTNG2, PRKCG, BCL2L2-PABPN1, SPATA20, RFPL4A, ARL14EPL, FAM186A, LAPTM5, ACOT11, EPHA2, F8, MAT1A, CYP46A1, CLCNKB, CFAP68, LY6D, AOAH, TEN1, CLDN5, SLCO5A1, POPDC2, SIRT5, PSORS1C1, PRICKLE4, PMS2, INHBA, ALDH16A1, DGKQ, KLHL28, PTGDS, MYH2, NHLH2, PXDC1, PEAK3, ZNF383, SCHIP1, ATF3, CENPB, GBP3, NFATC4, EML3, MTMR7, ADM2, NXPH3, MAGEB3, AEN, OR7D2, FHAD1, CPLANE2, TENT5C, TRIM50, NAT14, JRKL, GPAT3, CHIC2, ERP44, CD79A, GLS, SLC27A1, KLK10, TLCD1, CAVIN1, DGLUCY, PWWP3A, ITIH2, DOC2A, TMPRSS5, FDXACB1, D2HGDH, DNM1, IMPA2, ZNF391, CIMAP1B, CTXN1, FOXJ1, DIRAS1, POGLUT3, EP300, IGFBP3, TSPAN19, RAB5A, FAM78A, SYT8, FSCN3, LINGO3, CEP152, MAOB, TERT, TIGD4, DPF3, ANXA9, ZNF670, ATP6V0A4, LHX6, CIMAP1D, TET2, PLXNC1, SYN1, CUEDC2, APBA1, MAP4K2, PHLDA3, ADGRA2, METTL27, NWD1, PAQR8, C1QTNF3, SYNC, CIMIP2A, NRM, APOBEC3G, RFTN2, RITA1, MYLK4, LETM2, TSLP, CD200R1, FOXA2, KLK4, DENND6B, SMPDL3A, SMIM10L2A, PLCL1, ADAMTS16, BMPER, ITGAD, DET1, SLC38A10, SPEM2, ADAMTS4, PRSS56, SENP8, RFLNA, SEMA3B, ZNF410, AK8, IKBIP, GRAMD2B, CD274, MASP1, ALDH3B1, MIER3, LSMEM2, TYMP, PHACTR1, TFEC, ARPIN, CD52, HRH1, CLEC4A, TRPM5, EFR3B, OSM, LRRIQ3, MYT1, TCF4, FBXO33, TXNRD3, BCKDK, ARHGDIB, CKMT1A, KRTAP2-2, NAV2, ARC, GRM2, STK31, RNF148, CD83, PADI4, KLK14, LEMD1, HOXD3, TMEM38B, R3HDM2, NTHL1, PMAIP1, SLC9A3, SLC16A13, MEIOSIN, FBLN1, KIF19, CDKN1A, PRIM1, NUAK2, ILDR1, SIAE, FERMT1, ELAVL3, MPZL3, TAF3, LYG2, FAM120AOS, IL1A, TUBB8, CFAP99, SYNE1, GRM8, CHCHD10, RNASE1, YTHDC1, TSTD3P, CASS4, SULT1C2, FRG2, LSM1, ARHGEF6, KLF14, DAGLB, FKBP14, GDAP1L1, ZC3H12A, C1QL1, CENPW, YOD1, GOLGA6A, ADAM19, PLEKHM3, SYNPO, SRGAP2B, TMTC4, HPGD, FSTL5, NLRX1, CEBPE, PRRX1, KCNAB1, FSTL3, IL3RA, GHDC, PALM, SLC51B, PSMB8, DNAH12, MYOM3, SREBF1, GJD4, ONECUT2, PCDHGA6, EIF4E1B, ACSL6, PITX3, FUT6, NREP, GOLGA8B, HMOX1, ATOH8, RASSF2, THTPA, KAZALD1, TBC1D16, ACE, ARL5B, NUDT18, S100A5, TTLL13, NEUROG2, SCRT1, PPP1R1A, RAET1L, APBA2, RHOH, MMP24, UNC5C, IER5L, SP9, MSRB3, TAGLN3, SSUH2, CPXM1, SPDYC, MPL, PHYH, NEURL3, TNRC6C, DUSP26, TBX5, ARRDC4, TRIM36, LMO2, SCN4A, SLC35D4, NOXA1, ARF4, SUSD2, HP, FOSB, POU5F1B, TENM3, ZNF341, CDKN2AIP, GCGR, NR4A3, H1-2, ZNF268, COL9A2, CXCL1, FGF21, ACP3, LRRD1, LONRF2, TESMIN, TNFSF10, CCDC78, AGT, CXCL8, IL12A, EPHB6, INPP5D, HGD, DAAM1, ELFN1, RFX5, DMRTA2, PHEX, CLPSL2, FPR1, KY, DAPP1, CACNA1I, ACHE, COL2A1, AMOTL2, WDR4, PIGP, MMP25, UROS, MAGEC2, SLC40A1, CERS3, PCSK9, TMCO2, FRMD4A, CSTA, PRR36, ASB5, MEIOC, ACTC1, SPRN, CASP12, NACAD, NPHS1, LGR6, PCYOX1L, TULP2, AADAC, SMC1B, NOCT, NOTUM, GAS7, THBS1, TSACC, SMOC2, FRMD4B, IRF2BPL, AMN, HGFAC, MOXD1, TP53TG5, OXLD1, JMJD4, MAP7D2, ANO7, IGSF11, CRY1, GAA, GATD3, HAS3, PLK2, FXYD3, C11orf96, TMEM40, COPS9, TBX6, HLA-DPB1, BEST2, FBLN2, ESRRB, LRGUK, ANKRD1, CFAP410, SOX8, IDH2, C8G, ARRB1, AMDHD2, TUBA8, RBFOX1, MALL, GSTM4, CHRFAM7A, COL11A2, SUN3, SKIL, PRKAB2, PIGV, THBS3, SLC35F5, DDX3Y, SLC6A13, CREB3L4, NLE1, KLF15, ELOVL2, SRL, PRDM8, CCM2L, SELPLG, HACD4, NAPSA, RBCK1, CXCR4, NES, GPR132, FUBP1, NECAB1, CRISPLD2, SPATA21, HAUS4, STMN3, SPMAP1, BOD1L1, PGLS, TRIM40, HSPA8, VTCN1, N4BP2L1, RASL12, NIPSNAP1, GRAP2, C1orf56, COL13A1, KRCC1, PRG2, OPLAH, SLC5A11, SERTAD1, PILRA, ACVR1C, TCEA2, FRAT1, EFCAB13, HBD, SLCO4C1, ALPK2, TTC32, ERICH3, TYRP1, MFAP3, ADGRG2, CYSRT1, SLC4A11, SOAT2, HS3ST1, DRD2, PCK2, RELT, GJB4, C19orf38, SELL, LDHAL6B, TCAP, ZBTB3, CACNB4, HIVEP2, GMFG, DHRS12, RGN, MMP17, ZBTB38, UPK3B, NDRG2, DES, LTN1, SPNS2, RASSF1, PIGO, IKZF2, DCLK1, CSPG4, NT5DC1, TTLL10, CALY, ATAD5, CECR2, INSYN1, BIRC7, LRG1, SSTR5, SVOP, STX11, IGFBP7, KIAA1549L, DCAF4L1, PJVK, ARL14, SYTL1, GSTT2, SLC2A9, INTS6L, REL, RAET1E, ZNF32, CDH15, HPR, TP53AIP1, VSTM1, RHPN1, RNF215, PPFIA4, MAP3K13, TRADD, IL6R, AOC2, EN2, ERVK3-1, BZW2, PPP1R15A, NTF4, KISS1, GPR19, STRA6, EPHA10, IL6ST, PITPNM3, RIBC2, OLFM1, CTNNA2, TRERF1, RIPK3, PARD6B, JDP2, NAP1L5, KCNMB4, PTGER1, RNF208, WFIKKN2, TXNDC2, ASB12, SLFNL1, CDC14A, EIF4B, ADAMTS7, CELA2B, AP5B1, IL1RN, CAB39L, MXD1, ZNF75A, CDH20, NUTM2B, PGBDF, TNFRSF9, MAPK4, LMO1, KLHL32, SSH3, EID3, CFAP53, QNG1, MYPN, LRRC66, KLHL6, ERAP2, ARAP1, VNN1, CKMT1B, UPK3A, CR2, ABCC11, RNF222, LCK, INSC, MGAT3, IFFO1, CPT2, SELE, ITGAM, BICRAL, CXCR1, ZNF501, ACTG2, FBXW10, MXRA8, PRG4, SH2D3C, RPL12, RBBP8NL, TPTE2, WNT9A, USH1G, AANAT, GSDMA, C1S, ZNF581, SPTBN4, GPR84, OTC, STX3, TBX21, FNDC8, IGFL4, IL31RA, HCN4, ARMCX5-GPRASP2, CFAP210, HKDC1, CPOX, KPNA4, TMEM221, LAD1, DUSP15, ACY1, SLC25A11, ARHGAP4, ORMDL1, SELENOP, NEDD8-MDP1, MARVELD1, ZNF658, MSANTD1, SGCA, KLHL13, ZEB2, ERVFRD-1, TSPAN2, ARMC3, OPN3, LRRC43, BSCL2, PNISR, CYP4F2, CD300A, GREP1, NAGLU, SYT3, OGDHL, SYT11, PIGZ, PNMA6E, TMEM8B, ACSM4, PLA2G12B, DKK4, GOLT1A, DMBX1, SRR, PANX2, MEGF6, PRXL2A, FABP6, ABCB4, NLRP9, PPP1R26, LRRK2, GRAMD1A, APOE, GCNT3, PADI1, SOWAHA, OPHN1, CGAS, TMEM17, KRTAP5-10, NPSR1, ANXA10, SLC26A3, JUN, FAM50B, GRP, NEDD9, CTAGE9, ZNF738, WDR31, HGSNAT, PLAAT4, SUGCT, HSF4, GRM4, CHST13, PFKFB2, LGALS7B, SIGLEC1, ADAM30, SV2B, TAT, STX19, MUTYH, CRAT, LURAP1L, SLC1A2, WFIKKN1, SLC1A1, CHI3L2, SOX4, UFSP1, FAM25A, ADCY10, PPM1M, WDR38, PPP2CB, MRGPRX2, CRYL1, GATM, DUSP19, TOGARAM2, TMEM74B, RASGEF1A, KLHL5, SLC27A3, NLRP4, ROPN1B, SLC7A6, TUFT1, PHYHIP, MRAP2, PKD1L3, CCL21, ZNF577, RND2, SORCS2, CD7, CAMK2N2, CREBBP, WDR89, INKA1, DLGAP3, CNTNAP2, C22orf42, PPP1R16B, TMED7-TICAM2, CXADR, STN1, AMACR, SERPINE1, LMTK1, SLC7A9, LRRC15, TMT1A, SLC1A3, JCAD, CCL26, FANCM, LRRC26, TMEM177, CLN8, ODF4, ALLC, TMEM141, TDRD5, ACSL5, TSPAN1, PRR5, COPG2, CADM1, CATSPER4, RASGRP3, KIAA0825, CDKN2B, NPC1L1, LTA, LCP1, CYLD, ELL2, KITLG, ALDH7A1, SEMA4A, UNC13A, HRNR, ZNF358, NDUFAF3, CRYAB, CALHM1, SCG2, GPR83, PTGER3, NEDD4L, RUNX1, CHAC1, GUCA2A, ABTB1, RBPJL, CHST5, LRRC39, CATSPERT, AMER1, ITPRIP, ABTB2, PDF, ZNF234, FRY, FOXN4, ALDH2, LY6G5C, SOX18, DLEC1, LMO7, LILRB3, P3H2, MIPEP, RPH3AL, LCN12, PSORS1C2, KCP, TUBAL3, CBLC, TUBA1A, GP6, HNRNPH3, ICA1, TMEM210, SSBP4, CA12, SEC14L5, RNF224, CMYA5, CHDH, HHIPL2, HR, MEIS3, AVPI1, IL12B, LY75, PBX2, ZFR2, SDC4, IGFBP5, SIRPB1, GPR15, LIMD2, MOBP, PDE4B, SLC7A10, RWDD2B, IL16, ZNF362, DCST2, CRLF1, USP53, BIRC3, PTH2, IDH1, NUPR1, HOGA1, CARF, ADCY7, ATOH7, TRIOBP, DISP3, PNMA3, SULT2B1, ASL, TMC4, SOX12, CREB5, VLDLR, LRFN1, ATP8B3, EIF1B, BICDL2, IL15, EVPL, WHAMM, SNAI2, ARHGEF39, KCNH3, SOX6, HBA2, NXF1, TWF2, CDO1, TSKU, FHL5, RASGEF1C, PIERCE1, SPAG6, PPDPF, L3MBTL3, UFM1, FBXO8, CTHRC1, RASGRP4, MTMR6, RNASE13, SLC22A31, SUCNR1, NOP53, CRIM1, RDM1, FBP1, TPRG1, SPOCK2, TIPE3, SASH3, GMPPA, SULT1A2, SLC24A1, MYL11, KRT20, RGS9BP, ASTN2, FBN3, LRP4, SCLT1, PPY, ALOX5AP, RIMS2, CCRL2, MYO18A, VWA3A, DBNL, FBF1, MYZAP, CSDC2, SLC45A2, ZNF596, VGLL3, B3GALT4, TRIML2, APEH, FKBP9, FGF2, MAFF, PLXNA2, FAXDC2, CCDC187, RIOX1, ROPN1L, CACNA2D3, FGD5, CPQ, DLG4, AOX1, SPTA1, ESAM, ANKRD65, IL17F, TNFRSF12A, MUC13, DCT, IDI2, GPR173, DIPK1B, TLE6, REEP3, BLACAT1, ZMYM5, ARHGAP18, GSTA1, ZNF554, MYLK, SAMD15, ZFP69, VEGFB, ABCG2, ODAD2, KAT14, MAP1A, BNIP5, MEFV, SCAMP5, TNFAIP1, CFH, SYDE2, KATNB1, GCKR, SMARCAL1, SLC29A4, LBX2, CHRNA4, METRN, PDIA2, TMEM121, BHLHA15, ABHD14B
Column: Data_Sheet_1.xlsx-S_Tab_1A_Diff_Exp_EdgeR-Gene
Caption: μg/ml of the extract, followed by RNA extraction, and RNASeq and differential gene expression (**Supplementary Table 1**)  Click here for additional data file

Genes (1428): ACD, RPL21, RCAN3, SLC75A1, CBLC, TRIM5, ANKRD11, MAPK14, SPNS1, LTBP3, MRPL52, DNM1L, ETFA, ELMO3, HAT1, TULP3, ACTR10, TEAD4, CS, STAU2, EZH1, ANXA1, LSR, FASTKD4, NOP56, PHB2, PRPF3, ACTN4, SEC11A, NRDC, ATF2, NPRL3, NPRL2, LEMD1, LGALS1, DLG1, XRCC6, MTX2, HDAC11, DENND5A, TTC4, DYNC1LI1, MDM2, ATOX1, ALDOA, FBXO22, PRSS53, YARS1, SLC50A1, MTA3, PRDX5, PPP3CB, RECQL4, PTS, SNX1, BTN2A2, POLR1C, IL32, SNRPD2, NFYC, KANSL2, ZNF561, SREK1IP1, CACNB3, SDF2, TSGA10, NOP16, GATB, ARHGEF1, MTDH, SNRPD3, HBS1L, MDM4, NDUFA5, TM4SF19, RPS25, ST3GAL3, CLN3, FOXRED1, MPPE1, SYMPK, FABP6, PABPC1L, ZNF655, DAXX, AURKA, GALNT18, RBX1, PPP1R1A, STXBP2, ALG3, SERGEF, CPNE1, MPC1, ACADVL, LPCAT3, TOP6BL, BRSK2, IFT38, PRELID1, ELP3, PKD1, POLG2, GMPR2, VAPB, SSB, CDK10, MOSMO, SAFB2, PPIH, SPATS2L, ZNF559-ZNF177, ARL16, CPNE2, RANBP10, CTDP1, TBC1D22A, FAT1, ADSL, ATP7B, TTF2, MINDY3, IL11RA, IFT122, CLK1, PSMA3, LUC7L3, PAM16, JTB, PLAGL1, TRIM28, ATP5MJ, NDUFA12, MEGF6, EFTUD2, NAP1L4, SF1, TTC23, MRRF, GCOM1, PLGRKT, TAF1D, MUC1, EIF3K, NR1D1, MRPL18, HLA-C, KNSTRN, IWS1, SCPEP1, SLC25A3, DPY30, UPF3B, LONP1, IST1, MLPH, MRPL55, GRIPAP1, KYAT1, HAUS1, ELOVL1, FTH1, PRKCSH, EML2, TMEM126B, TMEM184A, MTFR1L, NANS, YIF1B, THADA, GPX4, YY1AP1, NUDT5, RBBP7, FBXW4, DPP8, UQCC1, UPF3A, FGFR2, ABCC3, NEIL2, EPS15L1, G6PC3, WDR45, CMC1, CD46, VMP1, CKLF-CMTM1, SLC25A39, CCDC66, PRMT1, PPP4C, CEP76, DEDD2, AP3S2, L3MBTL2, ATP5PD, TMEM147, IDH3B, TNRC6C, RBM23, CLDND1, CALU, JPT1, TAF1C, FYN, LIG1, CTU2, REEP5, ADGRE2, STRADA, ST3GAL4, RBBP8, GPATCH2L, SPG11, ATP6V1F, KIF9, AGFG1, BID, ZFAND3, USP21, DPM1, CUTA, PSMC2, DAZAP1, NT5C3B, SYVN1, DHRS11, APEH, SYTL1, CAPN15, GTF3C5, SOD1, GABARAPL1, DHDH, PGAP2, FANCG, MKKS, GRIN1, NUP43, MRPS15, HEXA, UQCC2, ZSWIM7, GIT2, ZC3H14, COQ5, IRF3, ACAD8, FLT3LG, NMT1, RPL36, TEDC1, PAX8, PSPH, NAGK, C12orf75, PTPA, REEP3, ATP5F1A, TMEM225B, TMEM98, TAF1A, PLCG1, TMEM50A, PNKP, GPHN, DTNB, BRD8, PLBD2, ILKAP, SENP6, FBRSL1, SETD4, RAB22A, SUMF2, SNW1, SIRT6, FKBP2, PAQR6, ACAA1, MASTL, PPP1R12A, NEURL1B, AAMDC, STX10, TCF7L2, DONSON, PCNP, TMEM259, NDUFA10, ZSWIM4, YIPF4, HBG2, WDR83OS, NUMA1, TNNT1, MILR1, RPS18, SYNE4, AUP1, COPE, TMEM38B, ISY1, TMEM87A, OGDH, RPL11, BIN1, BIK, KANSL3, ACYP1, FAM228B, MLH3, PDE9A, LRRFIP2, PTMA, TSPAN17, RPL18, GNPTG, RAD54L, BAX, ACY1, HAUS4, SEC16A, AP3S1, NME1-NME2, TFRC, LYPD6B, PSME3IP1, GPAT2, FGGY, TMC4, RANBP3, IL17RE, NDUFA13, KIF27, CIAPIN1, ELP2, SH2D3A, QRICH2, MCOLN3, ATP6V0A1, NDUFS4, HAUS2, VEGFB, IKBKB, MPHOSPH6, SLC25A35, TSLIG3C, RFT1, PPP2R3C, AFMID, MAPKAP1, MAP2K4, MSLN, SRSF3, DLST, COX10, TRMT10B, COX6C, NOP53, PEMT, ENDOV, ATP5MC3, CWF19L1, PPOX, EZH2, ULK2, CARD19, CD151, EIF2A, DHDDS, TRA2B, CPOX, MFSD2A, NAA60, COA1, CSPP1, ARFGAP2, CBX4, CLASRP, HMBS, UBE2F, RPL10, CARS2, ARMH4, MACROH2A1, CASK, ARPC1B, ETV4, METTL27, NIPBL, PSMD1, IDH3G, WIPI2, LSM14B, NUCKS1, EPN3, ERH, NUSAP1, TNRC6B, MAP4K4, FRG1, BAD, AP2S1, RGL3, LINS1, FUBP3, TTC8, ERCC1, DPH2, WBP2, CYRIB, IDH3A, NUP54, RILPL1, CLEC4A, MED6, ZNF268, PDXDC1, ELOF1, PYCR2, MIIP, TPD52L2, FBXL6, SH3GLB2, R3HDM4, SUN1, DCTN6, RAP1B, PAPOLA, OSGEPL1, RUVBL2, CKLF, MIS18BP1, YTHDF2, MRPL43, MBNL1, CDK5RAP3, ST3GAL6, RHCE, VEGFA, RPL26, C1orf50, TFDP2, P4HTM, EIF3E, METTL6, HDGFL2, RPL10A, TINAGL1, ANAPC16, ZYX, ABCD4, EMC3, KLHL17, MSRA, EXOSC9, FAM184A, RPL13, SNRNP70, SLC25A33, ETHE1, P4HA1, ARHGDIA, HEXD, STAC3, FXR1, PSMB6, MRNIP, ZNF195, CNPY3, HDAC5, MICA, YWHAE, UBL7, PSMA5, EIF4A1, ABHD12, SLC71A2, MTHFSD, DNM2, CDKN3, ECD, COL13A1, ITGB5, ACAT1, FBXO6, RTF1, PFN1, TBC1D31, RFX2, CLK3, CC2D1B, ALDH7A1, TMEM106C, DGLUCY, NDUFA8, TSPAN4, ZNG1B, UBE2C, LTAP1, GIPC1, DNAJC10, OIP5, SLC35D4, DTX2, MAPK8, GEMIN2, SCRIB, FNTA, TYK2, BSCL2, ENTR1, ELP5, TEX264, CPSF4, RPL32, ZNF562, MFSD8, HNRNPDL, PARN, USP10, ROBO3, MTHFD1, ARL1, NDUFA7, BABAM2, ATG4B, MRPL38, RPS2, PACRGL, TARDBP, RALY, TARBP1, CSAD, DBNL, DNAJC15, HBE1, SRM, BKGD, METTL16, PPIL3, DHRS4, MED24, HACL1, PMM2, C6orf52, DGKZ, HPS5, PHTF1, DEF8, NUP85, SGSH, PTK2, KCTD10, RSRC2, PDE8A, RCC1, ZNF821, TBC1D15, HSF4, ACOT7, SPINT1, GOLT1B, PITPNC1, EPB41L2, DERL2, DUSP22, AGER, DYNC2I2, NICOL1, PFDN2, AIG1, TM7SF2, MVB12A, GNAS, ZNF322, CRELD2, KLK6, RMDN1, BARD1, STOML2, PMS1, TECR, PILRB, SPATA6, EIF3L, NBPF12, NDFIP1, SMCHD1, LSM14A, MTCH2, IFI27L1, UBL5, RBMX, CTNS, MND1, MAEA, SLC35A3, PKN3, SEPTIN4, CTTN, PRUNE1, POC5, VRK3, ATPAF2, HERC4, TACC3, PSME4, ZFPM1, TP53I13, IL15RA, RGS10, PFDN5, CCDC117, IMMP1L, ARMC10, CDK7, POLB, TYMS, ANAPC11, NQO1, MEF2D, ASL, VPS28, SLC25A23, EDEM2, RMC1, APH1A, MEF2A, PHYKPL, ABCA7, ZRSR2, UBA2, ATP5PF, LOXL1, P4HA2, PHF20, PRR5-ARHGAP8, RABL3, LHPP, MAN2B1, TSC22D4, KIAA0319L, CARS1, RSRC1, ARIH2, TOLLIP, HPSE, RUSC1, METAP2, WDR53, CENPN, PHC2, EXO1, BAIAP2, ISYNA1, JAG2, HNRNPA3, OR51B5, ADAM9, RPL17-C18orf32, SUGP2, VEZT, RIBC2, ANKS3, GYS1, FDFT1, DOCK6, BABAM1, ZMAT5, LMF2, GSTZ1, SSBP4, ALKBH3, ST7L, ZMYND8, COPS7B, POLR2E, HFE, RABEPK, MAP2K3, DNAAF3, PTER, ATP5MG, CHD2, UROS, PTGES3L-AARSD1, ADCK1, SLMAP, ANP32E, PLAAT3, RPL18A, ATP6AP1, RPL37A, RNF167, ARPC1A, MBD1, KLK8, TOM1L2, TPM2, RER1, MGLL, SENP3, PRKAG1, XPNPEP1, MOK, KLRC2, BUD23, LRP5, TIMM9, FBLN1, SFPQ, GRAMD2B, SETX, SRSF7, PEX11G, CENPH, TSPAN6, TMEM175, PPP1R1C, FKBP8, RPLP0, ULK3, NOSIP, TMEM161A, RFC2, NOC2L, RETREG3, ASCC2, RAD51D, ACADM, ANKDD1A, HNRNPH1, ANXA3, HDDC2, SNF8, MAGOH, P4HB, DAB2, PNPO, DNAJB6, MCCC1, ARVCF, AKR7A2, TCEANC2, UQCRH, PCCB, UQCRB, DPP7, ITGA3, EEF1D, DAGLB, LDHA, ZNF346, GTPBP10, ABCB8, GPI, LYRM1, BTG3, MST1R, PPIA, BAZ1A, MOCS2, NAA38, ACADS, ZNF385A, RELA, CCDC57, TSPAN3, FNBP1, PRPF19, PSMD9, NAAA, TMEM267, HMGA1, LTBP4, RBFOX2, PKM, MPV17, TBXAS1, NDUFAF6, BLVRB, SPRYD3, HNRNPM, WDR41, NSRP1, SLC25A32, TAPBP, BBS1, IRAK1, IMPA1, PARP12, OCIAD2, PMF1-BGLAP, GSR, RPS3, TNFRSF25, TNIP1, PPM1G, ARIH1, COPS8, FAAP20, LETMD1, SNRPA1, NUDT22, MRPS6, NUP88, SPC24, ZNF695, UEVLD, ANXA2, MDFI, GSDMB, RNPS1, AP2M1, GCDH, FLOT2, SLC6A8, NT5C3A, GPR108, PNPLA2, ILF3, TRIM37, SIRT2, FXYD5, MPRIP, DDB2, AKAP1, LDLR, AKAP8L, TMEM14B, GABPB2, AP3M2, WDR25, MUTYH, IRF7, NUBP1, NT5C2, BECN1, ESRP1, GIGYF2, PSMD2, ARPP19, FANCA, RUVBL1, RNF2, NR2C1, SFI1, PSMF1, AMBRA1, DAP3, NASP, KIFC3, CFAP69, ABCB9, TGFB1I1, CCDC88A, DTYMK, ECI2, MRPL22, ZWINT, TP73, LY6G5C, IL12A, TCF25, CASTOR1, SLC2A8, ZBTB17, NCOA6, IQCK, CCT2, MYDGF, DIABLO, PRR13, TOM1L1, HDAC10, SLC29A4, NAXD, PIGF, SSR4, CIAO2A, FPGS, MANBAL, SIGIRR, NEDD8-MDP1, PML, CNKSR1, TBCD, DPH5, RANGAP1, COPS3, ZNG1E, NGLY1, TRIT1, APEX1, SLC37A3, ARHGEF4, ZNF428, PLA2G4C, FADS3, CDH1, BCL2L11, DUSP5, USH1C, MNAT1, NSMF, DDX19A, GGA1, KIF23, LGMN, CD99, TMC5, EIF2S2, TMX2, ERGIC3, VPS26A, RMDN3, SRRT, MTHFD1L, RPSA, ST20-MTHFS, CDC26, ST6GALNAC2, FBXO3, LRRC20, ANKMY1, ARHGAP4, HUWE1, NBR1, PIR, DHRS4L2, QTMAN, PARK7, QARS1, HSPBP1, AGAP4, LRRC23, CAT, XPO1, HERPUD1, TMEM52, APH1B, CCNC, TRIO, POLK, RAD51, KCTD17, ADH5, IL20RB, SGK1, TCF3, DNTTIP1, ELMOD3, ATP6V1B2, BAG6, FXYD6-FXYD2, TPST1, CD44, ZNF235, RPL7A, TMBIM6, ELOC, NPLOC4, BCL2L2-PABPN1, ABHD14A, ERMARD, MIB2, BORA, CHEK2, RAD50, SFT2D1, PIH1D1, HSD11B1L, PITPNA, NUP214, AUH, MAN2B2, BCL7C, ATAD3A, DNPEP, RHBG, C9orf85, CHD1, EXOSC1, SLC3A2, TRA2A, KATNB1, IL17RC, RNF181, RAD51C, RPS15A, REV3L, ZNF480, MLH1, PRMT2, CLK2, RAP1GDS1, LARP7, C1orf35, YAF2, UBE2G1, EIF3G, CNTNAP3B, TRPM4, RRM2B, FRMD8, NUCB2, HNRNPA2B1, GNPAT, ECHDC2, ZC3HC1, CEACAM19, SSBP3, POLD1, PTGES3, ATP5PB, ALKBH6, PSME3, NDUFS1, ACP1, KLHDC4, AP3D1, PTBP1, SULT1A1, HARS1, TSLIG1, RHOA, PGAP3, ANKRD13A, DRG1, FAM177A1, QTGAL, NMU, CDC45, SFSWAP, ANKRD54, RABL2B, STX4, U2AF1, CIZ1, TPRA1, PHF10, GUSB, CDC123, MRPL13, DRC4, FAS, MBD2, TGIF2-RAB5IF, POLDIP3, NIT2, DYNC1I2, GTF2A2, DYNC1LI2, SPPL2A, HNRNPAB, APP, DNAJA3, DGUOK, ACTN1, PACC1, PRPSAP2, NME1, PARD3, RBM34, DECR2, PIGU, ALDH2, RNPEP, SLC39A9, PSMA4, CDH24, WIPF2, HMGN1, PNPT1, RPL35A, PTCD2, ATAT1, GCSH, ANAPC5, SNRPD1, EIF3H, SLC25A30, SLC25A17, CAST, BTN3A2, GADD45B, ABI1, HPCAL1, TXNRD3, ADAP2, CYBC1, SMARCE1, NDUFA3, ERP44, SENP7, SLC25A26, DDAH2, KLC4, DEPDC5, LUC7L, HES2, COQ3, LRR1, UBA52, TFPI, SERF2, EMC7, SIDT2, RPS9, SLC35B2, SAXO6, TMEM14C, SCFD1, EMID1, RAB1A, TNFRSF18, CNOT2, METTL5, LSM3, PCID2, ITSN2, RNF10, MYBL2, RPS19, NDUFB3, OGFOD3, FGFR1, FASN, MTA1, GTSE1, ALG9, H2AZ2, BCL7B, COPS6, CCNL2, RRP12, ZFYVE27, PRPF38B, RMND5B, RPAIN, IPO13, SAXO4, PDCD2L, SPG21, UBXN11, TTLL4, ENOSF1, MSRB3, INTS9, UBE2K, GMPR, TUBB4B, B4GALT4, CHCHD2, SEPTIN2, MYL6, YIPF2, JPT2, SCP2, SEZ6L2, FRMD5, ENKD1, CCT7, PREPL, SYNJ2BP-COX16, MEIS3, AARSD1, NMRAL1, AHSA1, SYT7, TPM1, PHF1, ALG13, SPOP, CMC2, RUFY3, KCNQ2, EIF5B, TC2N, METTL26, HDAC8, MAPK12, PSMD4, RAB10, POLR2G, SPIDR, MAP3K8, PFKM, VARS1, CYBA, MGST3, ETFB, DEK, NFKB2, ERI3, ACHE, PRRC2A, TROAP, TPRKB, TTC1, FAM219B, PDLIM2, EI24, POMGNT1, CASP8, ZFAND2B, PPRC1, CNOT8, SKP1, RAD17, NLRP2, RNF4, CNN2, LARS1, MFF, TEAD2, COMMD6, GLIPR2, IZUMO4, SMC4, SAE1, TFDP1, AMDHD2, PPP2R5C, MED27, RAC2, TUBD1, SPCS1, MRPS18C, PRMT5, BRPF3, CCM2, ARPC2, LDAH, MTG2, HMG20B, NDUFS2, CRLS1, ZBTB35, NUDCD2, SLC35A1, COMMD4, RPN2, RHEB, RPS6KB2, MTERF4, FLOT1, LSM4, CAPRIN2, TATDN3, MRPL4, EXOC7, LYPLA1, CSNK1D, CBY1, DHRS7B, ZNG1A, EXOSC8, IDE, RPL27, TRIM41, GTF2H3, GRINA, DCXR, MTMR14, PDLIM7, RPS21, CSF2RA, ITGA7, CCAR1, TIMM50, FKBP1A, PER1, SRSF6, BSDC1, MSH5, ZNF721, M1AP, AKIRIN1, MRPS31, SLC66A2, UCHL3, RPS11, EIF3M, SIL1, CLIP2, SH3GLB1, MELK, KLHL2, POP4, KCNIP2, ZCCHC17, TAF12, SPINT2, HRAS, HNRNPC, TRIML2, CNDP2, DDX11, COLEC11, SLC4A2, ADAM15, LRRFIP1, TK2, RELCH, MTUS1, MRPL48, HK1, SLC7A6, PSPC1, PLOD3, COPZ1, ASPH, DESI1, BOP1, NVL, C1QBP, RBM42, NAA20, KRIT1, SLC22A17, ZNHIT1, CEP43, TANGO2, CDKL3, DDX5, HM13, VDAC2, RAB6A, PYCR1, BCL2L1, EEF2KMT, FCHSD1, CD40, ESPL1, DEAF1, CCT4, ADCK2, ATP5MF, TMEM205, SMIM7, PNO1, RABGGTB, MKS1, GRN, DDX3X, TIMP1, LLGL2, GPR137, ADGRF1, KRTCAP3, CCND3, EIF3I, IL1R1, NUBP2, HJURP, DMKN, ACO2, ATXN3, HMGN3, SAP30BP, GNG5, MCRIP2, BTBD2, ALG8, AURKB, SCAMP1, CNIH3, ATP5MC1, USP14, TSKS, CHID1, INO80C, RIOK3, PSORS1C1, COQ9, MPDU1, SNRPB, XKR8, CPNE7, ALG5, KATNA1, CCNB1IP1, CLDN15, TRNAU1AP, TMCO1, PSMB3, SEC14L2, HNRNPA1, PPA2, SUGP1, RAB5IF, ATAD1, PFKL, RBM39, TMCO4, UBAC2, RABEP2, RABGGTA, SF3B3, RNF8, GSTP1, GOLT1A, PRMT7, INTS10, GSTO2, LRWD1, ILF2, ABHD14A-ACY1, RAB18, BCL2L13, IFTAP, MIX23, CD164, PFDN6, SARNP, NARF, TMEM25, PBRM1, FLAD1, ATE1, NF2, RAB5B, LIPH, HMCES
Column: Data_Sheet_1.xlsx-S_Tab2_MXE-GeneID
Caption: μg/ml of the extract, followed by RNA extraction, and RNASeq and differential gene expression (**Supplementary Table 1**)  Click here for additional data file

Paper: PMC7580256 (part 2 of 4)
